Paper: PMC8946548
Source: Rummagene, which extracts columns of genes from supplementary tables. Genes are given as human symbols even where the study used another organism, and not in the table's order.

Column: cancers-14-01583.nxml--Unnamed_0
Caption: in the AMKL and non-AMKL groups, as well as odds ratios, are shown in **Table 2**  Expression of markers in AMKL and non-AMKL patients aCD42a.CD61CD36CD71CD42bCD38CD33CD41CD7CD123CD11bHLADRCD15CD13CD64CD14CD105CD203cCD300eNG2
Genes (13): CD7, TFRC, CD33, ITGA2B, CD36, ANPEP, FUT4, CSPG4, IL3RA, CD14, ENPP3, FCGR1A, CD38
